Source: Rummagene, which extracts columns of genes from supplementary tables. Genes are given as human symbols even where the study used another organism, and not in the table's order.

Genes (6): CYC1 UQCRQ UQCRH UQCR10 UQCR11 UQCRB
Column: msae043.nxml-Table_4-Unnamed_1

Paper: PMC10919925
